Gene lists read by software from the paper's tables and supplementary files (Rummagene). Names were converted to human gene symbols, whatever the organism studied; row order is not kept.

Genes (10): FABP6, EZH2, LPCAT1, LOX, VCAN, PTTG1, HAPLN1, STC2, TGFBI, NPTX2
Column: v1.xml-Table_1-Gained_and_Overexpressed

Genes (10): LPA, SERPINA5, ALDOB, PLG, PTH1R, TYRP1, LRRC19, FBP1, SLC7A8, TRPM3
Column: v1.xml-Table_1-Unnamed_3

Genes (11): UBE2I, AP3D1, RLN2, TPM4, HAVCR1, EPB41L4A, NREP, GADD45B, ELL2, TSR3, RAPGEF6
Column: v1.xml-Table_2-H1H2

Genes (10): FOS, ALDOB, ADD3, PLG, LPA, ACOT1, GLDC, ERG28, ALDH6A1, RCC1L
Column: v1.xml-Table_2-Unnamed_3

Paper: PMC3251639
